Paper: PMC3156115
Source: Rummagene, which extracts columns of genes from supplementary tables. Genes are given as human symbols even where the study used another organism, and not in the table's order.

Column: pone.0023334.s003.doc-0-Gene_Symbol
Caption: INV cells. Comparative analysis of REF and INV cells revealed 134 differentially expressed genes (**Table S1**)  Complete list of genes that are down- and up-regulated in INV cells relative to REF cells. Gene functions are taken from the GO Description provided by NetAffx™ Analysis Center Affymetrix (https://www.affymetrix.com/analysis/netaffx/index.affx). * Validated by qRT-PCR.(DOC)  Click here for additional data file
Genes (114): OCRL, SYTL3, MGA, FGD1, APEX2, IDS, PRR16, KDM5C, RPL10, KLHL13, MAGED1, MED14, LRP3, UBA1, SRPX, GGT5, GNGT2, CD99, HTATSF1, PRKCQ, MOSPD2, OTUD5, HMGCR, GPR87, NEDD4, VBP1, ATP6AP2, KRCC1, EBP, ARMCX1, HCLS1, AIFM1, HDAC6, ASMTL, FBN1, UXT, BST1, PLP2, GRIPAP1, VAMP7, NKAP, ARAF, ZFX, RIGI, STAT5A, BCAP31, ATP6V0A1, TSR2, FUNDC1, ABI3, JADE3, PORCN, XIAP, FANCB, FAM50A, ZDHHC9, CALB2, GABRA3, DYNLT3, AMER1, GPR17, PARP8, EMD, SNCAIP, FLNA, CRLF2, MID1, PNPLA4, SUV39H1, DOCK10, PDE7B, SCARF1, OCLN, MBTPS2, ZSWIM6, RBMX2, CETN2, GDI1, RP2, RBM41, MPP1, SLCO4A1, UBASH3B, AMIGO2, FMR1, HMGCS1, RTL8A, GPR176, SRPX2, PHF6, MID2, PRDX4, SLC27A2, ACOT9, RAB9A, CLMP, CARD6, CCNQ, CD99L2, LDOC1, FADS2, C1GALT1C1, CD22, CTPS2, ATG13, MVB12B, FBP1, WDR13, PDHA1, PCDHB2, TP53BP1, USP9X, TFE3, ASB9
